Source: Rummagene, which extracts columns of genes from supplementary tables. Genes are given as human symbols even where the study used another organism, and not in the table's order.

Genes (10): VEGFA CCL3 CCR2 VEGFC FLT1 VEGFB CCR5 CCL2 FLT4 CCR1
Column: cjh-38-06-480.nxml--引物名称
Caption: 采用real-time PCR法检测趋化因子、血管内皮生长因子（VEGF）及其受体表达：共培养48 h后，收集RPMI 8226或U266细胞并提取RNA，检测所用的序列引物见**表1**  荧光定量RT-PCR检测所用的序列引物CCL2CCL3CCR1CCR2CCR5VEGFAVEGFBVEGFCVEGFR-1VEGFR-2VEGFR-3β-actin

Paper: PMC7342963
